Paper: PMC8107818
Gene lists read by software from the paper's tables and supplementary files (Rummagene). Names were converted to human gene symbols, whatever the organism studied; row order is not kept.

Column: table1.xlsx-Sheet3-SYMBOL
Caption: Click here for additional data file
Genes (209): STK3 C5AR1 MAPK1 CYP2C9 MAPK9 JAK3 ADRA2A PLAU GSK3B FAAH TOP2A TBXAS1 TOP1 ACHE ATP12A CYP2D6 RASGRP1 TNKS ALOX5 RXRB GLI1 TLR9 MAPK10 CRHR1 KAT2B CA4 EPHX2 SPHK1 CYP3A4 TACR1 CD81 PDGFRA ABCG2 PTK2 TACR2 VCAM1 PIK3CG IDH1 PTPRC NOS1 F2RL3 ALDH1A1 FYN GPR55 VDR ESR1 RARG RBP4 CCNB1 CYP2A6 CES1 PPARG CTSG AR AURKA GPBAR1 RARB PTGFR ALDH2 ADORA2A CHUK SELE HRH2 IGF1R FLT4 MMP1 SMARCA4 MAPK14 PARP1 MET JAK1 FABP1 IMPDH2 MDM2 ESR2 CNR1 CASP7 CCND1 SPHK2 NR1I2 HRH3 CHRNB2 S1PR1 FABP4 TSPO IDO1 NOS2 KCNMA1 ERBB2 CTSL PTGER4 CTSD PTPN2 PIM3 SCD PTPN11 EDNRA MMP9 CXCR2 HSP90AA1 PDGFRB IL6ST EGLN3 LRRK2 MTNR1A MPO MAPK3 PRKCB MAPK8 F2R SLC6A4 HTR2A ADORA1 NR3C1 MTNR1B PLA2G4A TGFBR1 CNR2 SYK TRPV1 LTB4R ADORA3 PRKCA ICAM1 CA9 CASR CCR8 EGFR POLA1 RPS6KB1 PTPN6 CYP11B1 ACP1 FABP5 HMGCR CYP2C19 JAK2 SREBF2 CCR5 NR1H2 HDAC1 HMOX1 PTGES BRD2 AKR1B1 F2 P2RX7 PTGS1 PPARA ROCK2 ALOX15 PIK3CB ATP4A JUN IKBKB PTPN1 HSD11B1 HIF1A ABCC1 MMP2 G6PD RORC TERT HPRT1 PLA2G1B NLRP3 HCRTR1 DHFR CDK4 HDAC2 ADORA2B MGLL HSD11B2 CA2 BRAF PTGDR2 TYK2 EPHX1 RXRA KDR CXCR3 TYMS CHRNA7 ELANE NTRK1 HRH4 CTSB FADS1 AKR1B10 PRKCD PTGER2 PRSS1 PIK3CA CYP1A2 DRD2 ADA OPRM1 MIF CA1 PPARD CTRC NR1H3 CDK1 PRKCQ CASP3 PTGIR PLA2G7 TRPA1 NR3C2

Column: table6.xlsx-Sheet2-beta_-Myrcene
Caption: Click here for additional data file
Genes (400): IDH1 ADRA2C DAPK3 SIGMAR1 TACR1 ESR2 CDC25A PRKCB CDC7 KDM1A TRPM8 KDR CYP11B2 LSS CTSV GRM5 DHODH LTB4R CD81 FAAH ROCK2 CSF1R DYRK1B CCNB3 TERT XPO1 PRKCE HSD17B3 GABRA1 AR HTR2C CHRNB2 PTK2B FDFT1 HTT SLC6A4 PTGER2 TAAR1 CA1 CES2 NAAA STK26 CEL GRK2 CTSB SLC8B1 PTGDR2 ESR1 MAPK10 GABRA5 SERPINA6 CYP51A1 BRD4 CHRM1 JAK3 EPHX1 OPRM1 PIM1 TSPO GABRB3 LTA4H PREP SQLE PLA2G1B AKR1B10 PPARD SIRT2 CYP1A2 EGFR JAK2 PRKCA CNR2 ADRA2B TLR9 JUN ACP1 HMOX1 NR1H3 AURKA PRKCH LRRK2 HSP90AA1 GPR55 ADRA1D CSNK1D CHRM5 CYP2C19 IKBKB USP13 MMP1 FYN ABCG2 ICAM1 CTRC PDGFRA PER2 GABRB2 RXRG FKBP1A F2R SRD5A2 ACHE CYP17A1 CHRM4 CYP19A1 PSMB1 MAPK8 HDAC1 EIF4H LIPE CREBBP QPCT RORC S1PR1 CCR1 PTPRC PDE4B RPS6KB1 CA7 ELANE MAPK3 GRM2 SHBG TDO2 CXCR3 TRPA1 KIF11 GABRA6 ADA KCNH2 DHCR7 PGGT1B CTSS FFAR1 MAPK1 LIPA ALDH3A1 HSD11B1 GABRA2 TMIGD3 PTGDR CYP2C9 HDAC2 C5AR1 SCN9A PDE10A SCD SRD5A1 MDM2 CA13 SPHK1 GABRA3 P2RX7 APH1B NPY5R IL6ST MAOB RARB CHUK TNKS RAPGEF4 GLI2 CNR1 PIK3CB KCNN4 CES1 CYP2D6 CXCR2 RARA ADRB1 PRKCG PABPC1 MMP2 CTRB1 NR1H2 RORA FGFR1 HRH4 SLC6A2 OPRK1 PIK3CG JAK1 GABRG2 INSR CA14 VCP TUBB1 CA9 CASP7 USP10 PSENEN PARP1 CTSG MAPK9 OPRD1 NTRK1 CA12 CTSK MAPK14 GPBAR1 ATP4A CDK4 NPC1L1 MIF ACP3 HTR2A PLA2G7 TNNI3 CCR8 PLA2G4A GRM4 PTGFR ADRA2A CDK5R1 CDK1 TYK2 CHRM3 PRSS1 F2 DRD1 NR1I2 NLRP3 MTNR1A CHRNA3 PTGES FLT3 CHRM2 NOS2 GPR39 FADS1 G6PD HDAC3 PTPN1 DHFR CHRNB4 CLK4 TNKS2 PTPN11 POLB HPRT1 RARG KCNA5 PGR STK3 UGT2B7 SPHK2 KCNMA1 BRD3 EPHX2 ALOX5 CCR5 SCN5A GLI1 PTAFR BACE1 CCNB2 NR3C2 POLA1 PYGL FNTA RXRB TRPV1 FABP4 HSP90AB1 GALR3 IDO1 PTGER1 CA2 DRD3 DCTPP1 RBP4 MMP9 ABHD6 PIM3 THRB SLC6A3 TBXA2R AKR1B1 PTPRF TGFBR1 SLC5A7 NISCH ALDH1A1 CA6 F2RL3 HSD17B2 TOP2A CA5B PRKCQ ALOX15 MTNR1B NR3C1 HTR6 CHRNA4 ABCC9 SELE TAS2R31 CTSH CHRNA7 PTK2 SMARCA4 PTGS1 SYK HSD11B2 KAT2B CASP3 FABP3 MPO MEN1 TYMS PRKDC PRKCD PIK3CA PDE7A PBRM1 CRHR1 NR1I3 ALDH2 PTGIR EDNRA BRAF PDE4D EPHA4 MCHR1 GCGR PDE5A GSK3B PIN1 VCAM1 FNTB PPARA IGF1R TACR2 PTPN2 ADORA2A CDK8 CA3 UTS2R MGLL EIF2AK1 TBXAS1 CTSD AKR1C3 HTR2B PLAU BRD2 TRPV3 CDK5 BCHE HRH3 KCNJ3 PTPN6 PDGFRB VDR KCNK2 MAOA PLA2G6 EGLN3 HIF1A CA4 HCRTR1 ABCC1 MET DRD4 ADORA3 TOP1 GRIA2 ICMT IMPDH2 BRS3 NOS1 RORB HMGCR PTGER4 CYP11B1 ADRB3 P2RY1 FLT4 CTSL ADORA1 PPARG CYP2A6 RXRA ADORA2B RASGRP1 METAP1 CDC25B FABP1 NQO2 SREBF2 ATP12A FABP5 CYP3A4 ADRA1A DRD2 HRH2 CASR HCRTR2 ERBB2 CA5A
